Paper: PMC12310717
Source: Rummagene, which extracts columns of genes from supplementary tables. Genes are given as human symbols even where the study used another organism, and not in the table's order.

Column: DataSheet1.docx-1-MMRGs
Genes (61): COX6C, NDUFS2, NDUFB4, SDHC, GAPDH, PPAN, ALDH18A1, NDUFB5, NDUFB9, PPARG, ALDH1L2, ALDH3A1, ALDH1B1, ADH1A, ACADS, ACSL1, ACADL, ALDH1A2, ALDH3B2, MDH1B, PAAF1, ACAA1, NDUFS8, ALDH3B1, SDHA, PFKFB3, NDUFB11, NDUFS6, ACSL4, CYP4A11, OGDH, ALDH2, PFKFB4, ACAT1, NDUFS5, MDH1, IDH1, NDUFA9, CPT1B, CYP2U1, MDH2, COX5A, PPAT, ACAA2, PPARGC1B, NDUFV1, ECHS1, GPI, CYC1, ACADSB, NDUFA12, PFKP, PGM2, ADH1B, NDUFAB1, PC, ATP4B, PFKFB2, ATP4A, ACSBG1, COX5B

Column: DataSheet1.docx-1-MMRGs_1
Genes (59): ACLY, ALDH9A1, PPARGC1A, MINPP1, OXCT2, AHR, NDUFB10, NDUFB3, HMGCL, CPT2, POR, IDH3G, DLAT, NDUFA8, DLST, ADPGK, NDUFS3, ECI1, NDUFA10, UQCRFS1, ACOX1, GCDH, ADH1C, COX10, PKLR, OXCT1, NDUFA7, ALDH8A1, ALDH1L1, PDC, ACOX2, EHHADH, NDUFA11, PDHB, PDHX, NDUFA1, ECI2, CPT1C, ADH4, GAPDHS, NDUFA13, NDUFA6, CPT1A, CS, PFKL, ALDH4A1, AKR1A1, CYP4A22, COX7B, IDH3B, GCK, HADHA, NDUFA5, ATP12A, ACO1, ACADM, ALDH6A1, PFKFB1, NDUFV2

Column: DataSheet1.docx-1-MMRGs_2
Genes (52): NDUFV3, GALM, COX17, TIGAR, ALDH1A3, COXFA4, NDUFB2, ACSL6, PPAN-P2RY11, ACADVL, PFKM, NDUFB8, PPA1, NDUFS4, NDUFC1, NDUFA3, PPARD, COX11, NDUFB7, ACSBG2, ADH6, NDUFS1, ACO2, BPGM, HADH, ALDH3A2, ACOX3, C1QBP, ACSL5, ALDH16A1, SDHD, ALDH5A1, ACAT2, COX7C, ACSL3, ALDH7A1, DLD, NDUFC2, HADHB, GFM2, NDUFB6, PPARA, LHPP, PPA2, NDUFA2, IDH3A, HTT, COX15, NDUFB1, ALDH1A1, SDHB, NDUFS7

Column: DataSheet1.docx-1-MMRGs_3
Genes (64): CR1, NFU1, HIBCH, KNG1, EIF4E, COQ9, TUFM, SLC25A20, SLC25A3, TCF19, KLK4, TMEM70, AUH, AGK, SCO2, FBXL4, SRC, UCP2, MFF, NFATC4, GFM1, ETFB, AK3, EIF4EBP1, IBA57, SOD1, TP53, TSFM, TLR2, CYCS, MTIF3, AIFM1, LIPT2, TNNT1, TANGO2, PTEN, AK2, UCP1, OMA1, PDP1, TPK1, FH, MTIF2, CENPO, TAFAZZIN, LIPT1, LIAS, SUCLA2, PRKCZ, SERAC1, AKAP19, ACAD9, RPS6KB1, CD200, ETFA, ESRRA, LIX1, LDHA, UCP3, DNAJC19, CNR1, SIRT3, POLG, OPA3

Column: DataSheet1.docx-1-MMRGs_4
Genes (64): CASP7, SOD2, PAH, FXN, RYR1, APOE, HPRT1, KCNJ5, IRS1, TPI1, SLC25A4, YWHAE, MFN2, IL1B, PRKN, GPBAR1, MIPEP, KRIT1, MITD1, ATP5F1B, SZT2, ATP7B, ADK, BDNF, HSPD1, KCNK9, PSEN1, MIMS2, RARS2, ASS1, HK2, UCHL1, ATP2A2, DHTKD1, INS, PKHD1, GSK3B, FOXO1, NGLY1, HSPA9, BTD, NOTCH3, CRAT, KCNJ2, CHCHD10, VDAC1, PKD2, PGK1, GLS, ESR1, EIF2AK3, CAT, VCL, CBS, SCN9A, STIM1, NR1H4, HTR2A, FLVCR2, SUMF1, OCRL, ADORA2B, SLC27A1, MT-ND4

Column: DataSheet1.docx-1-MMRGs_5
Genes (64): GDAP1, EIF2S1, SOAT2, ALYREF, BSG, IMMT, HUWE1, UQCRC2, ATP5MC1, SIRT5, PDK4, BOLA3, ID2, SSBP1, XBP1, BICD2, HTR2B, BAD, NDUFAF3, CKB, MAVS, INF2, MT-CO1, HTR3A, SIRT4, COX7A2L, GLRX5, PROK2, LRPPRC, SLC25A5, PRDX6, RYR3, ATP5PF, MRS2, PNPLA6, NME4, SHMT1, OLA1, ESRRG, NEU1, TFAM, DBT, YWHAZ, FUS, EPO, CLOCK, MT-ATP6, MT-ND1, OCIAD1, SURF1, ADORA2A, DMRT1, TIMMDC1, COX4I1, ACAD10, NDUFAF1, IGF2BP2, RYR2, UQCRC1, ATG7, SMPD2, FAHD1, SLC25A27, PTPA

Column: DataSheet1.docx-9-RBP
Genes (28): EIF3B, EIF4G2, BCLAF1, G3BP1, DDX3X, ALYREF, CAPRIN1, CSTF2, ENO1, CPSF2, DHX36, EIF4A3, METTL1, CPSF6, CENPC, AQR, TARBP2, NPM1, YBX1, DDX21, FAM120A, HNRNPC, CSTF2T, SNRPA, CTCF, CPSF7, ATXN2, SCAF8

Column: DataSheet1.docx-9-RBP_1
Genes (28): RC3H1, YTHDC1, EIF4A3, TENT4B, PRPF4, YTHDF3, SRSF9, FTO, SCAF8, PRPF8, MTDH, HNRNPK, G3BP1, HNRNPU, PUM1, NUDT21, FIP1L1, CENPC, PRKDC, GRSF1, FMR1, RBFOX2, RTCB, SCAF4, ALYREF, NCBP3, FUBP1, MSI2

Column: DataSheet1.docx-10-TF
Genes (14): ESR1, GABPA, CREBBP, E2F6, ELK4, MAZ, ERG, FLI1, CTCF, CDK9, BRD4, EGR1, EP300, E2F1

Column: DataSheet1.docx-10-TF_1
Genes (19): FLI1, SPI1, NR2F2, MAX, JUNB, MXI1, FOSL2, ETS1, JUN, GABPA, NFE2, JUND, BRD2, HDAC1, NFIC, MAZ, TBP, EGR1, ETV1
